Paper: PMC11162061
Source: Rummagene, which extracts columns of genes from supplementary tables. Genes are given as human symbols even where the study used another organism, and not in the table's order.

Column: 12889_2024_Article_19068.nxml-Table_3-Code
Genes (5): C2, C3, C4A, C5, C6
